Paper: PMC11813277
Gene lists read by software from the paper's tables and supplementary files (Rummagene). Names were converted to human gene symbols, whatever the organism studied; row order is not kept.

Column: tmh-2025-0052-0001-540962.nxml-Table_3-Target
Genes (5): CD70 IL3RA CD33 CD7 CLEC12A
